Paper: PMC9629931
Source: Rummagene, which extracts columns of genes from supplementary tables. Genes are given as human symbols even where the study used another organism, and not in the table's order.

Column: SCI2022-2361376.nxml--Gene
Caption: levels were calculated using ΔΔCt values. Primer sequences of target genes are detailed in **Table 1**  Primers sequence for real-time qRT-PCRBSPCOL1A1DSPPDMP-1OCNGAPDH
Genes (6): DSPP, COL1A1, GAPDH, DMP1, BGLAP, IBSP
